Source: Rummagene, which extracts columns of genes from supplementary tables. Genes are given as human symbols even where the study used another organism, and not in the table's order.

Genes (1157): ABCA1, ABCC3, ABI3, ABLIM1, ABLIM3, ACP5, ACRBP, ACSL1, ACTG1, ACTN1, ADA2, ADAM15, ADAM28, ADAMTSL4, ADAP2, ADGRE2, ADGRG1, ADIPOR1, ADISSP, ADK, ADRB2, ADTRP, AFF3, AHNAK, AHR, AHSP, AIF1, AIM2, AIRE, AKAP19, AKR1C3, ALDH1A1, ALDH2, ALDH3B1, ALOX12, ALOX5, ALOX5AP, ANKRD55, ANO6, ANPEP, ANXA1, ANXA2, ANXA5, AP1S2, APLP2, APMAP, APOBEC3A, APOBEC3G, APOBR, APP, AQP10, AQP3, AQP9, AREG, ARG2, ARHGAP18, ARHGAP24, ARHGAP6, ARHGEF40, ARID5B, ARL4C, ARMH1, ARRDC4, ASAH1, ASAP1, ASCL2, ASGR1, ASGR2, ASPM, ATF5, ATP6V1B2, AVEN, BACE2, BACH1, BACH2, BAMBI, BANK1, BASP1, BCL11A, BCL11B, BCL2, BCL2A1, BCL2L1, BCL2L11, BCL6, BCL7A, BEND2, BEST1, BEX3, BHLHE40, BID, BIRC3, BIRC5, BLK, BLNK, BLVRA, BLVRB, BMP6, BNIP3L, BRI3, BST1, BTG2, BTK, BTLA, C12orf75, C19orf33, C19orf38, C1QA, C1QB, C1QC, C1orf162, C1orf21, C2, C5AR1, C5AR2, C9orf72, CA2, CABP5, CACNA2D4, CALHM6, CALML4, CALR, CAMK1, CAMK4, CAPG, CARD19, CARD9, CAVIN2, CCDC50, CCDC88A, CCL3, CCL3L3, CCL4, CCL4L2, CCL5, CCND2, CCR1, CCR10, CCR2, CCR4, CCR6, CCR7, CCR9, CD14, CD160, CD163, CD180, CD19, CD1C, CD1D, CD1E, CD2, CD200, CD22, CD226, CD24, CD247, CD248, CD27, CD28, CD300A, CD300C, CD300E, CD300LF, CD302, CD33, CD36, CD38, CD3D, CD3E, CD3G, CD4, CD40, CD40LG, CD5, CD52, CD53, CD6, CD68, CD69, CD7, CD70, CD72, CD74, CD79A, CD79B, CD82, CD83, CD84, CD86, CD8A, CD8B, CD9, CD93, CD96, CDA, CDC20, CDC25B, CDC42EP2, CDCA7, CDCA7L, CDH23, CDK2AP1, CDKN1A, CDKN1C, CDT1, CEACAM3, CEBPB, CEBPD, CENPF, CEP78, CES1, CFD, CFH, CFP, CHAD, CHL1, CHN2, CHST12, CHST15, CHST2, CIITA, CIMAP1B, CISH, CITED2, CKAP4, CKB, CLDN5, CLDND1, CLEC10A, CLEC12A, CLEC17A, CLEC1B, CLEC4A, CLEC4E, CLEC7A, CLIC3, CLIC4, CLMN, CLNK, CLU, CMC1, CMIP, CMTM5, CNTNAP2, COBLL1, COCH, COL19A1, COL6A2, CORO1B, CORO1C, COTL1, CPM, CPNE5, CPPED1, CPVL, CR1, CR2, CREB5, CREG1, CRIP1, CRIP2, CRISPLD2, CRTAP, CSF1R, CSF2RA, CSF2RB, CSF3R, CST3, CST7, CSTA, CTDSPL, CTLA4, CTNNAL1, CTSA, CTSB, CTSC, CTSD, CTSH, CTSL, CTSS, CTSW, CTSZ, CTTN, CUX1, CX3CR1, CXCL16, CXCL2, CXCL3, CXCR3, CXCR4, CXCR5, CXCR6, CXXC5, CYB561A3, CYBB, CYP1B1, CYP27A1, DAAM1, DAB2, DAPK1, DAPP1, DBN1, DCAF12, DDIT4, DERL3, DGKA, DMTN, DMXL2, DNASE1L3, DNM3, DOCK5, DOK3, DPP4, DSC2, DSE, DST, DUSP1, DUSP2, DUSP21, DUSP6, DYSF, EAF2, EBF1, EBI3, EEIG1, EGF, EGFL7, EGLN3, EGR1, EIF2AK1, ELOVL7, EMILIN2, ENKUR, ENTPD1, ENTPD6, EOMES, EPB41L3, EPB42, EPHB6, EPHX2, EPSTI1, ERN1, ESAM, ETS1, ETV6, EVI2B, F13A1, F2R, F2RL3, F5, FABP5, FAM110A, FAM13A, FAM177B, FANK1, FAXDC2, FBP1, FCER1A, FCER1G, FCER2, FCGR1A, FCGR2A, FCGR2B, FCGR3A, FCGR3B, FCGRT, FCMR, FCN1, FCRL1, FCRL2, FCRL3, FCRL5, FCRL6, FCRLA, FES, FGD2, FGD4, FGFBP2, FGL2, FHL1, FHL2, FKBP11, FLT3, FLT3LG, FMNL2, FOLR3, FOS, FOSB, FOXP3, FPR1, FPR2, FRMD3, FRMD4B, FSTL1, FTH1, FTL, FUT7, FXYD1, FXYD2, FXYD7, G0S2, GAA, GADD45B, GAPDH, GAPT, GAS2L1, GAS6, GAS7, GASK1B, GATA1, GATA2, GATA3, GBP1, GBP2, GBP5, GCA, GCH1, GCSAM, GFI1B, GFRA2, GIMAP5, GK, GK5, GLUL, GMPR, GNAQ, GNG11, GNG7, GNLY, GNPTAB, GNS, GP1BA, GP6, GP9, GPBAR1, GPR15, GPR151, GPR152, GPR153, GPR183, GPR25, GPRIN3, GPX1, GRAP2, GRHL1, GRINA, GRN, GSN, GSTO1, GSTP1, GUCY1A1, GUCY1B1, GYPC, GZMA, GZMB, GZMH, GZMK, GZMM, H1-0, H1-2, H1-3, H1-4, H2AC11, H2AC19, H2AC6, H2AJ, H2BC11, H2BC12, H2BC9, H3C10, HBA1, HBA2, HBB, HBD, HBEGF, HBG2, HBM, HCK, HDAC9, HEMGN, HERC5, HES4, HHEX, HK3, HLA-DMA, HLA-DMB, HLA-DOA, HLA-DOB, HLA-DPA1, HLA-DPB1, HLA-DQA1, HLA-DQA2, HLA-DQB1, HLA-DRA, HLA-DRB1, HLA-DRB5, HLX, HMOX1, HNMT, HNRNPLL, HOPX, HPGD, HRH2, HS3ST1, HSH2D, HSPA1A, HSPA6, HVCN1, ICAM4, ICOS, ID1, ID2, ID3, IER2, IER3, IER5, IFI27, IFI30, IFI44, IFI44L, IFI6, IFIT1, IFIT2, IFIT3, IFITM1, IFITM2, IFITM3, IFNGR1, IFNGR2, IFT57, IGF1R, IGF2BP3, IGFBP2, IGFBP3, IGFBP4, IGFBP7, IGLL5, IGSF6, IKZF2, IKZF3, IL10, IL13RA1, IL18, IL18RAP, IL1B, IL1R2, IL1RN, IL2RA, IL2RB, IL32, IL3RA, IL4R, IL6ST, IL7R, ILK, INKA1, INKA2, INPP4B, INSIG1, IRAK3, IRF4, IRF5, IRF8, IRS2, ISG15, ISG20, ITGA2B, ITGA4, ITGAV, ITGAX, ITGB1, ITGB3, ITK, ITM2A, ITM2C, JAKMIP1, JAML, JCHAIN, JUN, JUNB, KCNA3, KCNE3, KCNG1, KCNK6, KCTD12, KIAA0513, KIAA0930, KIF2A, KIFC3, KIR2DL1, KIR2DL3, KIR2DL4, KIR3DL1, KIR3DL2, KLF10, KLF4, KLF6, KLK1, KLRB1, KLRC1, KLRC2, KLRC3, KLRD1, KLRF1, KLRG1, KYNU, LAG3, LAIR2, LAP3, LCNL1, LDHB, LDLRAP1, LEF1, LFNG, LGALS1, LGALS12, LGALS2, LGALS3, LGALS9, LGMN, LILRA1, LILRA2, LILRA4, LILRA5, LILRA6, LILRB1, LILRB2, LILRB3, LILRB4, LIME1, LIMS1, LMNA, LOC102723407, LOC102724971, LPAR6, LRP1, LRRC25, LRRK2, LRRN3, LST1, LTA4H, LTB, LTBP1, LTBR, LY6E, LY6G6F, LY86, LY96, LYAR, LYL1, LYST, LYZ, MACROD2, MAF, MAF1, MAFB, MAL, MAL2, MAP1A, MAP3K7CL, MAP3K8, MARCKS, MARCKSL1, MARCO, MATK, MCEMP1, MCTP1, MCTP2, MEF2C, MEFV, MEGF9, MEIS1, MERTK, MFSD2B, MGLL, MGST1, MIMS2, MKI67, MMD, MMRN1, MNDA, MPEG1, MPIG6B, MPP1, MS4A1, MS4A4A, MS4A6A, MS4A7, MSRB1, MT1E, MT1X, MT2A, MTMR11, MTSS1, MX1, MXD1, MYADM, MYBL1, MYC, MYL4, MYL9, MYLK, MYOF, MYOM2, MZB1, NAAA, NACC2, NAIP, NAMPT, NAP1L1, NBPF14, NBPF26, NCF1, NCF2, NCF4, NCOA4, NCOR2, NCR1, NCR3, NELL2, NEXN, NFAM1, NFATC2, NFE2, NFKBIA, NFKBIZ, NGFR, NIBAN1, NIBAN3, NINJ1, NKG7, NLRP12, NLRP3, NOSIP, NOTCH2, NPC2, NPDC1, NR4A1, NR4A2, NRG1, NRGN, NSG1, NT5C3A, NT5E, NUCB2, NUDT16, NUP214, NXPH4, OAS1, OAZ1, ODC1, OGFRL1, OLIG1, OSCAR, OSM, OXNAD1, P2RX1, P2RY13, P2RY14, PADI4, PAG1, PAPSS2, PARD3, PARP14, PARVB, PASK, PAX5, PBX1, PBXIP1, PCDH9, PCED1B, PCLAF, PCSK1N, PDCD1, PDCD11, PDE3B, PDE4B, PDE4D, PDE5A, PDGFA, PDK4, PDLIM1, PDLIM7, PDZK1IP1, PEAR1, PECAM1, PEG10, PELI1, PER1, PF4, PF4V1, PFKFB4, PGD, PGRMC1, PHACTR1, PHOSPHO1, PI16, PID1, PIK3IP1, PILRA, PIM1, PIM2, PKHD1L1, PKIG, PLA2G12A, PLAC8, PLAUR, PLBD1, PLCG1, PLD4, PLEC, PLEK, PLEKHF1, PLEKHO1, PLPP5, PLSCR1, PLXDC2, PLXNB2, PLXNC1, PLXND1, PNOC, POU2AF1, POU2F2, PPBP, PPP1R14A, PPP1R15A, PRAM1, PRDM1, PRDM11, PRDM12, PRDM13, PRF1, PRKAR1B, PRKAR2B, PRKCH, PRSS23, PRSS57, PSAP, PSTPIP2, PTAFR, PTCRA, PTGDR, PTGDR2, PTGDS, PTGER2, PTGER4, PTGIR, PTGS1, PTMS, PTPN12, PTPN18, PTPN4, PTPRE, PYCARD, PYGL, PYHIN1, QPCT, RAB11FIP1, RAB27B, RAB31, RAB32, RAB37, RAB3D, RALGPS2, RAMP1, RASA4, RASD1, RASSF2, RASSF4, RASSF6, RBM47, RBP7, RCAN3, RETN, RFLNB, RGCC, RGS1, RGS10, RGS11, RGS12, RGS18, RGS2, RHEX, RHOB, RHOC, RIC3, RIOK3, RNASE2, RNASE6, RNF11, RNF130, RNF141, RNF144B, RNF24, RORA, RORC, RPLP0, RPS18, RPS5, RRM2, RRP12, RSAD2, RSU1, RTKN2, RUBCNL, RUNX2, RUNX3, RXRA, S100A10, S100A11, S100A12, S100A4, S100A6, S100A8, S100A9, S100B, S100P, S1PR5, SAMD14, SAMD3, SAMD9L, SASH1, SAT1, SATB1, SCAMP5, SCGB3A1, SCIMP, SCN1B, SCPEP1, SEC11C, SEC14L1, SECTM1, SEL1L3, SELL, SELP, SEMA4A, SERPINA1, SERPINF1, SESN1, SESN3, SGK1, SH2D1A, SH2D1B, SH2D2A, SH3BGRL2, SH3YL1, SHTN1, SIDT2, SIGLEC10, SIGLEC7, SIGLEC9, SIRPA, SIRPG, SIT1, SLA2, SLAMF1, SLAMF7, SLC11A1, SLC16A3, SLC1A7, SLC25A37, SLC25A39, SLC2A3, SLC2A6, SLC31A2, SLC38A11, SLC40A1, SLC43A2, SLC4A10, SLC6A4, SLC7A7, SLC8A1, SLFN5, SMARCD3, SMCO4, SMIM3, SMIM5, SMOX, SNCA, SNN, SNX10, SNX22, SOCS1, SOCS3, SOD2, SORT1, SOX4, SP140, SPARC, SPHK1, SPI1, SPIB, SPINT2, SPN, SPOCD1, SPOCK2, SPON2, SPTBN1, SPTSSB, SPX, SSPN, STAB1, STAC3, STAG3, STAP1, STAT1, STMN1, STOM, STON2, STRADB, STX11, STXBP2, SULT1A1, SUSD3, SWAP70, SYK, SYNE1, SYNE2, SYTL2, SYTL3, TAGLN2, TAL1, TALDO1, TBC1D8, TBX21, TBXA2R, TBXAS1, TC2N, TCF4, TCF7, TCF7L2, TCL1A, TENT5A, TENT5C, TESC, TESPA1, TFDP2, TFRC, TGFBI, TGFBR3, THBD, THBS1, THEM4, THEMIS, TIAM1, TIGIT, TIMP1, TIMP2, TKT, TKTL1, TLE3, TLN1, TLR1, TLR10, TLR2, TLR4, TMEM140, TMEM150A, TMEM150B, TMEM150C, TMEM154, TMEM156, TMEM176A, TMEM176B, TMEM204, TMEM40, TMEM91, TMIGD2, TMT1A, TNF, TNFAIP2, TNFAIP3, TNFRSF13B, TNFRSF13C, TNFRSF17, TNFRSF18, TNFRSF25, TNFRSF4, TNFSF10, TNFSF13, TNFSF13B, TNFSF4, TNNT1, TNS1, TOB1, TOX, TOX2, TPD52, TPM1, TPM4, TPPP3, TPST2, TRABD2A, TRAT1, TREM1, TREML1, TRIB1, TRIB2, TRIM58, TRPM4, TSC22D1, TSHZ2, TSPAN13, TSPAN3, TSPO, TTC38, TTLL7, TTN, TUBA1A, TUBA1B, TUBA1C, TUBA4A, TUBA8, TUBB1, TUBB2A, TXK, TYMP, TYMS, TYROBP, UBE2J1, UBXN11, UHRF1, UNC93B1, VAMP5, VCAN, VCL, VIM, VIPR2, VMP1, VNN2, VPREB3, VSIG4, WARS1, XAF1, XBP1, XCL1, XCL2, XK, YBX3, YWHAH, ZBP1, ZBTB32, ZDHHC1, ZEB2, ZFAND5, ZFHX3, ZFP36, ZFP36L1, ZMIZ1, ZNF106, ZNF185, ZNF385A, ZNF467, ZNF503, ZNF683, ZNF703
Column: 10020_2025_1213_MOESM2_ESM.csv--p_val

Genes (1129): ABCA1, ABCC3, ABI3, ABLIM1, ABLIM3, ACP5, ACRBP, ACSL1, ACTG1, ACTN1, ADA2, ADAM15, ADAM28, ADAMTSL4, ADAP2, ADGRE2, ADGRG1, ADIPOR1, ADISSP, ADK, ADRB2, ADTRP, AFF3, AHNAK, AHR, AHSP, AIF1, AIM2, AIRE, AKAP19, AKR1C3, ALDH1A1, ALDH2, ALDH3B1, ALOX12, ALOX5, ALOX5AP, ANKRD55, ANO6, ANPEP, ANXA1, ANXA2, ANXA5, AP1S2, APLP2, APMAP, APOBEC3A, APOBEC3G, APOBR, APP, AQP10, AQP3, AQP9, AREG, ARG2, ARHGAP18, ARHGAP24, ARHGAP6, ARHGEF40, ARID5B, ARL4C, ARMH1, ARRDC4, ASAH1, ASAP1, ASCL2, ASGR1, ASGR2, ASPM, ATF5, ATP6V1B2, BACE2, BACH1, BACH2, BAMBI, BANK1, BASP1, BCL11A, BCL11B, BCL2, BCL2A1, BCL2L1, BCL6, BCL7A, BEND2, BEST1, BEX3, BHLHE40, BID, BIRC3, BIRC5, BLK, BLNK, BLVRA, BLVRB, BMP6, BNIP3L, BRI3, BST1, BTG2, BTK, BTLA, C12orf75, C19orf33, C19orf38, C1QA, C1QB, C1QC, C1orf162, C1orf21, C2, C5AR1, C5AR2, C9orf72, CA2, CABP5, CACNA2D4, CALHM6, CALML4, CALR, CAMK1, CAMK4, CAPG, CARD19, CARD9, CAVIN2, CCDC50, CCDC88A, CCL3, CCL3L3, CCL4, CCL4L2, CCL5, CCND2, CCR1, CCR10, CCR2, CCR4, CCR6, CCR7, CCR9, CD14, CD160, CD163, CD180, CD19, CD1C, CD1D, CD1E, CD2, CD200, CD22, CD226, CD24, CD247, CD248, CD27, CD28, CD300A, CD300C, CD300E, CD300LF, CD302, CD33, CD36, CD38, CD3D, CD3E, CD3G, CD4, CD40, CD40LG, CD5, CD52, CD6, CD68, CD69, CD7, CD70, CD72, CD74, CD79A, CD79B, CD82, CD83, CD84, CD86, CD8A, CD8B, CD9, CD93, CD96, CDA, CDC20, CDC25B, CDC42EP2, CDCA7, CDCA7L, CDH23, CDK2AP1, CDKN1A, CDKN1C, CDT1, CEACAM3, CEBPB, CEBPD, CENPF, CEP78, CES1, CFD, CFH, CFP, CHAD, CHL1, CHN2, CHST12, CHST15, CHST2, CIITA, CIMAP1B, CISH, CITED2, CKAP4, CKB, CLDN5, CLDND1, CLEC10A, CLEC12A, CLEC17A, CLEC1B, CLEC4A, CLEC4E, CLEC7A, CLIC3, CLIC4, CLMN, CLNK, CLU, CMC1, CMIP, CMTM5, CNTNAP2, COBLL1, COCH, COL19A1, COL6A2, CORO1B, CORO1C, COTL1, CPM, CPNE5, CPPED1, CPVL, CR1, CREB5, CREG1, CRIP1, CRIP2, CRISPLD2, CRTAP, CSF1R, CSF2RA, CSF2RB, CSF3R, CST3, CST7, CSTA, CTDSPL, CTLA4, CTNNAL1, CTSA, CTSB, CTSC, CTSD, CTSH, CTSL, CTSS, CTSW, CTSZ, CTTN, CUX1, CX3CR1, CXCL16, CXCL2, CXCL3, CXCR3, CXCR4, CXCR5, CXCR6, CXXC5, CYB561A3, CYBB, CYP1B1, CYP27A1, DAAM1, DAB2, DAPK1, DAPP1, DBN1, DCAF12, DDIT4, DERL3, DGKA, DMTN, DMXL2, DNASE1L3, DNM3, DOCK5, DOK3, DPP4, DSC2, DSE, DST, DUSP1, DUSP2, DUSP6, DYSF, EAF2, EBF1, EBI3, EEIG1, EGF, EGFL7, EGLN3, EGR1, EIF2AK1, ELOVL7, EMILIN2, ENKUR, ENTPD1, EOMES, EPB41L3, EPB42, EPHB6, EPHX2, EPSTI1, ERN1, ESAM, ETS1, ETV6, F13A1, F2R, F2RL3, F5, FABP5, FAM110A, FAM13A, FAM177B, FANK1, FAXDC2, FBP1, FCER1A, FCER1G, FCER2, FCGR1A, FCGR2A, FCGR2B, FCGR3A, FCGR3B, FCGRT, FCMR, FCN1, FCRL1, FCRL2, FCRL3, FCRL5, FCRL6, FCRLA, FES, FGD2, FGD4, FGFBP2, FGL2, FHL1, FHL2, FKBP11, FLT3, FLT3LG, FMNL2, FOLR3, FOS, FOSB, FOXP3, FPR1, FPR2, FRMD3, FRMD4B, FSTL1, FTH1, FTL, FUT7, FXYD1, FXYD2, FXYD7, G0S2, GAA, GADD45B, GAPDH, GAPT, GAS2L1, GAS6, GAS7, GASK1B, GATA1, GATA2, GATA3, GBP1, GBP2, GBP5, GCA, GCH1, GCSAM, GFI1B, GFRA2, GIMAP5, GK, GK5, GLUL, GMPR, GNAQ, GNG11, GNG7, GNLY, GNPTAB, GNS, GP1BA, GP6, GP9, GPBAR1, GPR15, GPR183, GPR25, GPRIN3, GPX1, GRAP2, GRHL1, GRINA, GRN, GSN, GSTO1, GSTP1, GUCY1A1, GUCY1B1, GYPC, GZMA, GZMB, GZMH, GZMK, GZMM, H1-0, H1-2, H1-3, H1-4, H2AC11, H2AC19, H2AC6, H2AJ, H2BC11, H2BC12, H2BC9, H3C10, HBA1, HBA2, HBB, HBD, HBEGF, HBG2, HBM, HCK, HDAC9, HEMGN, HERC5, HES4, HHEX, HK3, HLA-DMA, HLA-DMB, HLA-DOA, HLA-DOB, HLA-DPA1, HLA-DPB1, HLA-DQA1, HLA-DQA2, HLA-DQB1, HLA-DRA, HLA-DRB1, HLA-DRB5, HLX, HMOX1, HNMT, HNRNPLL, HOPX, HPGD, HRH2, HS3ST1, HSH2D, HSPA1A, HSPA6, HVCN1, ICAM4, ICOS, ID1, ID2, ID3, IER2, IER3, IER5, IFI27, IFI30, IFI44, IFI44L, IFI6, IFIT1, IFIT2, IFIT3, IFITM1, IFITM2, IFITM3, IFNGR1, IFNGR2, IFT57, IGF2BP3, IGFBP2, IGFBP3, IGFBP4, IGFBP7, IGLL5, IGSF6, IKZF2, IKZF3, IL10, IL13RA1, IL18, IL18RAP, IL1B, IL1R2, IL1RN, IL2RA, IL2RB, IL32, IL3RA, IL4R, IL6ST, IL7R, ILK, INKA1, INKA2, INPP4B, INSIG1, IRAK3, IRF4, IRF5, IRF8, IRS2, ISG15, ISG20, ITGA2B, ITGA4, ITGAX, ITGB1, ITGB3, ITK, ITM2A, ITM2C, JAKMIP1, JAML, JCHAIN, JUN, JUNB, KCNA3, KCNE3, KCNG1, KCNK6, KCTD12, KIAA0513, KIAA0930, KIF2A, KIFC3, KIR2DL1, KIR2DL3, KIR2DL4, KIR3DL1, KIR3DL2, KLF10, KLF4, KLF6, KLK1, KLRB1, KLRC1, KLRC2, KLRC3, KLRD1, KLRF1, KLRG1, KYNU, LAG3, LAIR2, LAP3, LCNL1, LDHB, LDLRAP1, LEF1, LFNG, LGALS1, LGALS12, LGALS2, LGALS3, LGALS9, LGMN, LILRA1, LILRA2, LILRA4, LILRA5, LILRA6, LILRB1, LILRB2, LILRB3, LILRB4, LIME1, LIMS1, LMNA, LOC102723407, LOC102724971, LPAR6, LRP1, LRRC25, LRRK2, LRRN3, LST1, LTA4H, LTB, LTBP1, LTBR, LY6E, LY6G6F, LY86, LY96, LYAR, LYL1, LYST, LYZ, MACROD2, MAF, MAFB, MAL, MAP1A, MAP3K7CL, MAP3K8, MARCKS, MARCKSL1, MARCO, MATK, MCEMP1, MCTP1, MCTP2, MEF2C, MEFV, MEGF9, MEIS1, MERTK, MFSD2B, MGLL, MGST1, MIMS2, MKI67, MMD, MMRN1, MNDA, MPEG1, MPIG6B, MPP1, MS4A1, MS4A4A, MS4A6A, MS4A7, MSRB1, MT1E, MT1X, MT2A, MTMR11, MTSS1, MX1, MXD1, MYADM, MYBL1, MYC, MYL4, MYL9, MYLK, MYOF, MYOM2, MZB1, NAAA, NACC2, NAIP, NAMPT, NAP1L1, NBPF14, NBPF26, NCF1, NCF2, NCF4, NCOA4, NCOR2, NCR1, NCR3, NELL2, NEXN, NFAM1, NFATC2, NFE2, NFKBIA, NFKBIZ, NIBAN1, NIBAN3, NINJ1, NKG7, NLRP12, NLRP3, NOSIP, NOTCH2, NPC2, NPDC1, NR4A1, NR4A2, NRG1, NRGN, NSG1, NT5C3A, NT5E, NUCB2, NUDT16, NUP214, NXPH4, OAS1, OAZ1, ODC1, OGFRL1, OLIG1, OSCAR, OSM, OXNAD1, P2RX1, P2RY13, P2RY14, PADI4, PAG1, PAPSS2, PARD3, PARP14, PARVB, PASK, PAX5, PBX1, PBXIP1, PCDH9, PCED1B, PCLAF, PCSK1N, PDCD1, PDE3B, PDE4B, PDE4D, PDE5A, PDGFA, PDK4, PDLIM1, PDLIM7, PDZK1IP1, PEAR1, PECAM1, PEG10, PELI1, PER1, PF4, PF4V1, PFKFB4, PGD, PGRMC1, PHACTR1, PHOSPHO1, PI16, PID1, PIK3IP1, PILRA, PIM1, PIM2, PKHD1L1, PKIG, PLA2G12A, PLAC8, PLAUR, PLBD1, PLCG1, PLD4, PLEC, PLEK, PLEKHF1, PLEKHO1, PLPP5, PLSCR1, PLXDC2, PLXNB2, PLXNC1, PLXND1, PNOC, POU2AF1, POU2F2, PPBP, PPP1R14A, PPP1R15A, PRAM1, PRDM1, PRF1, PRKAR1B, PRKAR2B, PRKCH, PRSS23, PRSS57, PSAP, PSTPIP2, PTAFR, PTCRA, PTGDR, PTGDR2, PTGDS, PTGER2, PTGER4, PTGIR, PTGS1, PTMS, PTPN12, PTPN18, PTPN4, PTPRE, PYCARD, PYGL, PYHIN1, QPCT, RAB11FIP1, RAB27B, RAB31, RAB32, RAB37, RAB3D, RALGPS2, RAMP1, RASA4, RASD1, RASSF2, RASSF4, RASSF6, RBM47, RBP7, RCAN3, RETN, RFLNB, RGCC, RGS1, RGS10, RGS18, RGS2, RHEX, RHOB, RHOC, RIC3, RIOK3, RNASE2, RNASE6, RNF11, RNF130, RNF141, RNF144B, RNF24, RORA, RORC, RPLP0, RPS18, RPS5, RRM2, RRP12, RSAD2, RSU1, RTKN2, RUBCNL, RUNX2, RUNX3, RXRA, S100A10, S100A11, S100A12, S100A4, S100A6, S100A8, S100A9, S100B, S100P, S1PR5, SAMD14, SAMD3, SAMD9L, SASH1, SAT1, SATB1, SCAMP5, SCGB3A1, SCIMP, SCN1B, SCPEP1, SEC11C, SEC14L1, SECTM1, SEL1L3, SELL, SELP, SEMA4A, SERPINA1, SERPINF1, SESN1, SESN3, SGK1, SH2D1A, SH2D1B, SH2D2A, SH3BGRL2, SH3YL1, SHTN1, SIDT2, SIGLEC10, SIGLEC7, SIGLEC9, SIRPA, SIRPG, SIT1, SLA2, SLAMF1, SLAMF7, SLC11A1, SLC16A3, SLC1A7, SLC25A37, SLC25A39, SLC2A3, SLC2A6, SLC31A2, SLC38A11, SLC40A1, SLC43A2, SLC4A10, SLC6A4, SLC7A7, SLC8A1, SLFN5, SMARCD3, SMCO4, SMIM3, SMIM5, SMOX, SNCA, SNN, SNX10, SNX22, SOCS3, SOD2, SORT1, SOX4, SP140, SPARC, SPHK1, SPI1, SPIB, SPINT2, SPN, SPOCD1, SPOCK2, SPON2, SPTBN1, SPTSSB, SPX, SSPN, STAB1, STAC3, STAG3, STAP1, STAT1, STMN1, STOM, STON2, STRADB, STX11, STXBP2, SULT1A1, SUSD3, SWAP70, SYK, SYNE1, SYNE2, SYTL2, SYTL3, TAGLN2, TAL1, TALDO1, TBC1D8, TBX21, TBXA2R, TBXAS1, TC2N, TCF4, TCF7, TCF7L2, TCL1A, TENT5A, TENT5C, TESC, TESPA1, TFDP2, TGFBI, TGFBR3, THBD, THBS1, THEM4, THEMIS, TIAM1, TIGIT, TIMP1, TIMP2, TKT, TKTL1, TLE3, TLN1, TLR10, TLR2, TLR4, TMEM140, TMEM154, TMEM156, TMEM176A, TMEM176B, TMEM204, TMEM40, TMEM91, TMIGD2, TMT1A, TNF, TNFAIP2, TNFAIP3, TNFRSF13B, TNFRSF13C, TNFRSF17, TNFRSF18, TNFRSF25, TNFRSF4, TNFSF10, TNFSF13, TNFSF13B, TNFSF4, TNNT1, TNS1, TOB1, TOX, TPD52, TPM1, TPM4, TPPP3, TPST2, TRABD2A, TRAT1, TREM1, TREML1, TRIB1, TRIB2, TRIM58, TRPM4, TSC22D1, TSHZ2, TSPAN13, TSPAN3, TSPO, TTC38, TTLL7, TTN, TUBA1A, TUBA1B, TUBA1C, TUBA4A, TUBA8, TUBB1, TUBB2A, TXK, TYMP, TYMS, TYROBP, UBE2J1, UBXN11, UHRF1, UNC93B1, VAMP5, VCAN, VCL, VIM, VIPR2, VMP1, VNN2, VPREB3, VSIG4, WARS1, XAF1, XBP1, XCL1, XCL2, XK, YBX3, YWHAH, ZBP1, ZBTB32, ZDHHC1, ZEB2, ZFAND5, ZFHX3, ZFP36, ZFP36L1, ZMIZ1, ZNF106, ZNF185, ZNF385A, ZNF467, ZNF503, ZNF683, ZNF703
Column: 10020_2025_1213_MOESM2_ESM.csv--Unnamed_7

Genes (607): A1BG, ABHD17A, ABI3, ABLIM1, ACAA2, ACTN1, ACTN4, ADAM8, ADGRE5, ADGRG1, ADRB2, AGTRAP, AHNAK, AHNAK2, AIF1, ALKBH7, ALOX5AP, ANP32B, ANXA1, ANXA11, ANXA13, ANXA2, ANXA5, AOAH, APBA2, APBB1, APEX1, APMAP, APOBEC3C, APOBEC3G, AQP3, ARAP2, ARHGAP25, ARHGAP9, ARL14EP, ARL4C, ARMH1, ARPC4, ARPC5L, ASCL2, ATF7IP2, ATM, ATP2B4, ATP5MC1, ATP6V0E2, BACH2, BATF, BCL2, BCL2L1, BEX3, BEX4, BHLHE40, BLOC1S1, BNIP3, BNIP3L, BOLA3, BTN3A2, C11orf21, C12orf57, C12orf75, C1QBP, C1orf162, C1orf21, CALHM2, CALM3, CAMK4, CAPN2, CARS1, CASP1, CAST, CAVIN2, CCDC107, CCL4, CCL4L2, CCL5, CCNG1, CCR6, CCR7, CCT2, CCT3, CCT8, CD2, CD244, CD247, CD248, CD27, CD28, CD300A, CD320, CD40LG, CD5, CD55, CD6, CD63, CD69, CD7, CD74, CD81, CD8A, CD8B, CD99, CDC42EP3, CDK2AP2, CEBPD, CEMIP2, CEP78, CERK, CFLAR, CHCHD10, CHMP7, CHST12, CISD3, CKLF, CLDND1, CLEC2B, CLIC1, CLIC3, CLINT1, CLNS1A, CLU, CMC1, COMT, COTL1, CR2, CRIP1, CRLF3, CST3, CST7, CTSA, CTSC, CTSD, CTSW, CX3CR1, CXCR3, CXCR6, CYRIB, CYTH4, CYTIP, DBI, DENND2D, DGKA, DGKZ, DIAPH1, DIP2A, DNAJC1, DNAJC11, DOCK8, DOK2, DPP4, DSTN, DUSP1, DUSP11, DUSP2, DUSP21, DUSP22, DUSP23, DYNLL1, EBPL, EEF1B2, EEF1G, EEIG1, EFHD2, EIF2A, EIF2S3, EIF3E, EIF3H, EIF3L, EIF4B, ELOVL5, EML4, EOMES, ERC2, ERN1, ESD, F13A1, F2R, FBL, FBXW5, FCGR3A, FCMR, FCRL6, FGFBP2, FGR, FKBP11, FKBP2, FKBP5, FLNA, FLT3LG, FMNL1, FOXP1, FYB1, FYN, GABARAPL1, GBP5, GDI1, GGNBP2, GLIPR1, GLIPR2, GLRX, GLTP, GLUL, GNAI2, GNG11, GNG2, GNLY, GNPTAB, GON4L, GPR171, GPR183, GPR65, GPRIN3, GPX1, GRAMD1A, GRAP2, GSTP1, GYG1, GYPC, GZMA, GZMB, GZMH, GZMK, H1-4, H2AC6, HACD4, HDDC2, HERPUD1, HLA-DPA1, HLA-DPB1, HLA-DQA1, HLA-DQB1, HLA-DRA, HLA-DRB1, HLA-DRB5, HM13, HMGA1, HNRNPUL1, HOPX, HSP90AB1, HSPB1, HSPD1, HSPE1, IAH1, ICAM2, ID2, IDH2, IDS, IER2, IFI16, IFI27L2, IFITM2, IFITM3, IFNGR1, IKZF1, IKZF2, IKZF3, IL10RA, IL17RA, IL18RAP, IL2RB, IL6ST, IL7R, IMPDH2, IQGAP1, IQGAP2, IRF1, ISG15, ITGA4, ITGA6, ITGAL, ITGAM, ITGB1, ITGB2, ITK, ITM2A, JAK3, JAML, JPT1, JUN, KIR3DL1, KIR3DL2, KLF6, KLRB1, KLRC1, KLRC2, KLRC3, KLRD1, KLRF1, KLRG1, LAG3, LAGE3, LAIR2, LAMTOR1, LDHB, LDLRAP1, LEF1, LEPROTL1, LGALS1, LGALS12, LGALS3, LGR6, LILRB1, LIMS1, LITAF, LPCAT1, LRRN3, LSM5, LST1, LTA4H, LTB, LYAR, LYN, LYST, MACF1, MAL, MAML2, MAP2K3, MAP3K7CL, MAP3K8, MAP4K1, MAPK1, MAPK11, MATK, MBP, MCUB, MED15, MFSD1, MGAT4A, MGST3, MIEN1, MIF4GD, MPIG6B, MRPS25, MRPS33, MSL3, MSN, MT1F, MTSS1, MYBL1, MYC, MYL9, MYO1F, MYO1G, NAA16, NAP1L1, NBEAL1, NCF1, NCOA4, NCOR2, NCR1, NCR3, NDFIP1, NELL2, NFATC2, NFKBIZ, NHERF1, NIBAN1, NINJ1, NKG7, NOP53, NOSIP, NPM1, NRGN, NSA2, NSMCE1, NT5C3A, NT5E, NUCB2, ODC1, ODF2L, OPTN, ORMDL3, OSTC, OSTF1, OXA1L, OXNAD1, P4HB, PABPC1, PABPC4, PARP8, PASK, PATL2, PBXIP1, PCED1B, PDCD4, PDE3B, PECAM1, PF4, PGRMC1, PIK3IP1, PIM2, PKN1, PLAAT3, PLAC8, PLEK, PLEK2, PLEKHF1, PNP, POFUT4, PPA1, PPBP, PPP1R15A, PPP1R18, PPP1R2, PPP2R2B, PPP2R5C, PPT1, PRDM1, PRDM11, PRDM12, PRDM13, PRDX6, PRF1, PRKCB, PRKCQ, PRMT2, PRNP, PRR5, PRSS23, PSTPIP1, PTDSS1, PTGDR, PTGER2, PTMS, PTP4A2, PTPN18, PTPN22, PTPN7, PTPRA, PTPRE, PTRH1, PXN, PYCARD, PYHIN1, RAB18, RAB1B, RAB27A, RAB29, RAB37, RAB8A, RAB9A, RABGAP1L, RALGDS, RASAL3, RASGRP2, RASSF1, RCAN3, REEP5, REL, RGCC, RGL4, RGS10, RGS19, RHOC, RHOG, RHOH, RIN3, RNF138, RNF166, RNF167, RORA, RORC, RPL22, RPL23, RPL36A, RPL38, RPL4, RPL7, RPL9, RPS13, RPS17, RPS20, RPS4Y1, RPS5, RPS6KA1, RSL1D1, RSL24D1, RSU1, RUNX3, S100A11, S100A4, S1PR5, SAMD3, SARAF, SASH3, SAT1, SATB1, SCAF11, SCP2, SEC11C, SEC61A1, SEC61B, SELENOH, SELL, SERINC5, SERP1, SESN1, SH2D1A, SH2D2A, SH3BP2, SH3BP5, SH3YL1, SHARPIN, SIGIRR, SIRPG, SIT1, SLA2, SLAMF1, SLAMF6, SLAMF7, SLC4A10, SLC66A3, SLC75A1, SMAP2, SMDT1, SMIM12, SMPD1, SND1, SNRPN, SPARC, SPINT2, SPN, SPOCK2, SPON2, SRGN, SSBP4, SSPN, SSR3, ST13, STARD3NL, STING1, STMN3, STN1, STOM, SUCLG2, SUSD3, SYNE1, SYNE2, SYPL1, SYTL2, SYTL3, TADA3, TAGLN2, TBX21, TC2N, TCF7, TCIRG1, TESPA1, TFDP2, TGFB1, TGFBR2, TGFBR3, THEM4, THEMIS, THOC3, TIGIT, TLN1, TMED10, TMEM106B, TMEM109, TMEM123, TMEM14C, TMEM204, TMEM243, TMIGD2, TMX4, TNFRSF1A, TNFRSF1B, TNFRSF25, TNFSF8, TOMM20, TPM4, TPST2, TRABD2A, TRADD, TRAPPC5, TRAT1, TSEN54, TTC16, TTC38, TTC39C, TUBA4A, TUBB1, TUBB4B, TXK, TXN, TXNDC17, TYROBP, U2AF1L4, UCHL5, USP11, UTRN, UTS2, UXT, VPS26A, XBP1, XCL1, XCL2, YWHAH, YWHAQ, ZBTB16, ZBTB38, ZBTB7A, ZEB2, ZFAND1, ZNF655, ZNF683, ZYX
Column: 10020_2025_1213_MOESM3_ESM.csv--p_val

Genes (588): A1BG, ABHD17A, ABI3, ABLIM1, ACAA2, ACTN1, ACTN4, ADAM8, ADGRE5, ADGRG1, ADRB2, AGTRAP, AHNAK, AIF1, ALKBH7, ALOX5AP, ANP32B, ANXA1, ANXA2, ANXA5, AOAH, APBA2, APBB1, APEX1, APMAP, APOBEC3C, APOBEC3G, AQP3, ARAP2, ARHGAP25, ARHGAP9, ARL14EP, ARL4C, ARMH1, ARPC4, ARPC5L, ASCL2, ATF7IP2, ATM, ATP2B4, ATP5MC1, ATP6V0E2, BACH2, BATF, BCL2, BCL2L1, BEX3, BEX4, BHLHE40, BLOC1S1, BNIP3, BNIP3L, BOLA3, BTN3A2, C11orf21, C12orf57, C12orf75, C1QBP, C1orf162, C1orf21, CALHM2, CALM3, CAMK4, CAPN2, CARS1, CASP1, CAST, CAVIN2, CCDC107, CCL4, CCL4L2, CCL5, CCNG1, CCR6, CCR7, CCT2, CCT3, CCT8, CD2, CD244, CD247, CD248, CD27, CD28, CD300A, CD320, CD40LG, CD5, CD55, CD6, CD63, CD69, CD7, CD74, CD81, CD8A, CD8B, CD99, CDC42EP3, CDK2AP2, CEBPD, CEMIP2, CEP78, CERK, CFLAR, CHCHD10, CHMP7, CHST12, CISD3, CKLF, CLDND1, CLEC2B, CLIC1, CLIC3, CLINT1, CLNS1A, CLU, CMC1, COMT, COTL1, CRIP1, CRLF3, CST3, CST7, CTSA, CTSC, CTSD, CTSW, CX3CR1, CXCR3, CXCR6, CYRIB, CYTH4, CYTIP, DBI, DENND2D, DGKA, DGKZ, DIAPH1, DIP2A, DNAJC1, DOCK8, DOK2, DPP4, DSTN, DUSP1, DUSP2, DYNLL1, EBPL, EEF1B2, EEF1G, EEIG1, EFHD2, EIF2A, EIF2S3, EIF3E, EIF3H, EIF3L, EIF4B, ELOVL5, EML4, EOMES, ERN1, ESD, F13A1, F2R, FBL, FBXW5, FCGR3A, FCMR, FCRL6, FGFBP2, FGR, FKBP11, FKBP2, FKBP5, FLNA, FLT3LG, FMNL1, FOXP1, FYB1, FYN, GABARAPL1, GBP5, GDI1, GGNBP2, GLIPR1, GLIPR2, GLRX, GLTP, GLUL, GNAI2, GNG11, GNG2, GNLY, GNPTAB, GON4L, GPR171, GPR183, GPR65, GPRIN3, GPX1, GRAMD1A, GRAP2, GSTP1, GYG1, GYPC, GZMA, GZMB, GZMH, GZMK, H1-4, H2AC6, HACD4, HDDC2, HERPUD1, HLA-DPA1, HLA-DPB1, HLA-DQA1, HLA-DQB1, HLA-DRA, HLA-DRB1, HLA-DRB5, HM13, HMGA1, HNRNPUL1, HOPX, HSP90AB1, HSPB1, HSPD1, HSPE1, IAH1, ICAM2, ID2, IDH2, IDS, IER2, IFI16, IFI27L2, IFITM2, IFITM3, IFNGR1, IKZF1, IKZF2, IKZF3, IL10RA, IL17RA, IL18RAP, IL2RB, IL6ST, IL7R, IMPDH2, IQGAP1, IQGAP2, IRF1, ISG15, ITGA4, ITGA6, ITGAL, ITGAM, ITGB1, ITGB2, ITK, ITM2A, JAK3, JAML, JPT1, JUN, KIR3DL1, KIR3DL2, KLF6, KLRB1, KLRC1, KLRC2, KLRC3, KLRD1, KLRF1, KLRG1, LAG3, LAGE3, LAIR2, LAMTOR1, LDHB, LDLRAP1, LEF1, LEPROTL1, LGALS1, LGALS3, LGR6, LILRB1, LIMS1, LITAF, LPCAT1, LRRN3, LSM5, LST1, LTA4H, LTB, LYAR, LYN, LYST, MACF1, MAL, MAML2, MAP2K3, MAP3K7CL, MAP3K8, MAP4K1, MAPK1, MATK, MBP, MCUB, MED15, MFSD1, MGAT4A, MGST3, MIEN1, MIF4GD, MPIG6B, MRPS25, MRPS33, MSL3, MSN, MT1F, MTSS1, MYBL1, MYC, MYL9, MYO1F, MYO1G, NAA16, NAP1L1, NBEAL1, NCF1, NCOA4, NCOR2, NCR1, NCR3, NDFIP1, NELL2, NFATC2, NFKBIZ, NHERF1, NIBAN1, NINJ1, NKG7, NOP53, NOSIP, NPM1, NRGN, NSA2, NSMCE1, NT5C3A, NT5E, NUCB2, ODC1, ODF2L, OPTN, ORMDL3, OSTC, OSTF1, OXA1L, OXNAD1, P4HB, PABPC1, PABPC4, PARP8, PASK, PATL2, PBXIP1, PCED1B, PDCD4, PDE3B, PECAM1, PF4, PGRMC1, PIK3IP1, PIM2, PKN1, PLAAT3, PLAC8, PLEK, PLEKHF1, PNP, POFUT4, PPA1, PPBP, PPP1R15A, PPP1R18, PPP1R2, PPP2R2B, PPP2R5C, PPT1, PRDM1, PRDX6, PRF1, PRKCB, PRKCQ, PRMT2, PRNP, PRR5, PRSS23, PSTPIP1, PTDSS1, PTGDR, PTGER2, PTMS, PTP4A2, PTPN18, PTPN22, PTPN7, PTPRA, PTPRE, PTRH1, PXN, PYCARD, PYHIN1, RAB18, RAB1B, RAB27A, RAB29, RAB37, RAB8A, RAB9A, RABGAP1L, RALGDS, RASAL3, RASGRP2, RASSF1, RCAN3, REEP5, REL, RGCC, RGL4, RGS10, RGS19, RHOC, RHOG, RHOH, RIN3, RNF138, RNF166, RNF167, RORA, RORC, RPL22, RPL23, RPL36A, RPL38, RPL4, RPL7, RPL9, RPS13, RPS17, RPS20, RPS4Y1, RPS5, RPS6KA1, RSL1D1, RSL24D1, RSU1, RUNX3, S100A11, S100A4, S1PR5, SAMD3, SARAF, SASH3, SAT1, SATB1, SCP2, SEC11C, SEC61A1, SEC61B, SELENOH, SELL, SERINC5, SERP1, SESN1, SH2D1A, SH2D2A, SH3BP2, SH3BP5, SH3YL1, SHARPIN, SIGIRR, SIRPG, SIT1, SLA2, SLAMF1, SLAMF6, SLAMF7, SLC4A10, SLC66A3, SLC75A1, SMAP2, SMDT1, SMPD1, SND1, SNRPN, SPARC, SPINT2, SPN, SPOCK2, SPON2, SRGN, SSBP4, SSR3, ST13, STARD3NL, STING1, STMN3, STN1, STOM, SUCLG2, SUSD3, SYNE1, SYNE2, SYPL1, SYTL2, SYTL3, TADA3, TAGLN2, TBX21, TC2N, TCF7, TCIRG1, TESPA1, TFDP2, TGFB1, TGFBR2, TGFBR3, THEM4, THEMIS, THOC3, TIGIT, TLN1, TMED10, TMEM106B, TMEM109, TMEM123, TMEM14C, TMEM204, TMEM243, TMIGD2, TMX4, TNFRSF1A, TNFRSF1B, TNFRSF25, TNFSF8, TOMM20, TPM4, TPST2, TRABD2A, TRADD, TRAPPC5, TRAT1, TSEN54, TTC16, TTC38, TTC39C, TUBA4A, TUBB1, TUBB4B, TXK, TXN, TXNDC17, TYROBP, U2AF1L4, UCHL5, USP11, UTRN, UTS2, UXT, VPS26A, XBP1, XCL1, XCL2, YWHAH, YWHAQ, ZBTB16, ZBTB38, ZBTB7A, ZEB2, ZFAND1, ZNF655, ZNF683, ZYX
Column: 10020_2025_1213_MOESM3_ESM.csv--Unnamed_7

Paper: PMC12060369 (part 1 of 3)
